Gene lists read by software from the paper's tables and supplementary files (Rummagene). Names were converted to human gene symbols, whatever the organism studied; row order is not kept.

Genes (22): ASXL2, EPCAM, NBN, DNMT3A, RAD21, PRKDC, PREX2, RUNX1T1, EML4, KAT6A, NRG1, CDC73, MSH2, LYN, ELOC, FGF20, CENPA, ALK, UBR5, SOX17, SOS1, COP1
Column: 41420_2023_Article_1650.nxml--Symbol
Caption: signaling. Although a different amino-acidic substitution (Asp550Lys) has been identified in breast cancer patients [4**3**]  Chromosomal alterationsALKASXL2CDC73CENPADNMT3AELOCEML4EPCAMFGF20KAT6ALYNMSH2NBNNRG1PREX2PRKDCRAD21RFWD2RUNX1T1SOS1SOX17UBR5

Paper: PMC10545677
